Paper: PMC4915710
Gene lists read by software from the paper's tables and supplementary files (Rummagene). Names were converted to human gene symbols, whatever the organism studied; row order is not kept.

Column: pmed.1001976.s020.xlsx-SCZ_108_loci_eQTL-Unnamed_8
Caption: Brain and blood eQTL for credible sets of SNPs of the 108 schizophrenia loci.(XLSX)  Click here for additional data file
Genes (30): AK2, AS3MT, B3GAT1, BORCS7, CENPM, CUL3, CYSTM1, G3BP1, GNL3, HLA-A, LIG1, LRRFIP2, MED19, MLH1, NAGA, NDUFA2, NIP7, NUCB1, OGFOD2, POGZ, PPM1M, PRMT7, SELENOW, SLC27A3, SLC35G2, SRA1, TIMM10, TINAGL1, TMX2, WDR55

Column: pmed.1001976.s020.xlsx-SCZ_108_loci_eQTL-Unnamed_22
Caption: Brain and blood eQTL for credible sets of SNPs of the 108 schizophrenia loci.(XLSX)  Click here for additional data file
Genes (117): ACTR5, AKT3, ANKRD44, ANP32E, ARL5B, ARL6IP4, AS3MT, ATP5MK, ATXN7, BAG5, BOLL, BORCS7, CCDC32, CD46, CEP170, CLCN3, CNOT1, COA8, CTSH, CTSK, CTSS, CUL3, CYP2D6, DESI1, DNAJC19, DPEP3, DRG2, DUS2, EIF5, ELOVL7, ENSA, EPHX2, ESRP2, FAM216A, FES, GATAD2A, GID4, GLYCTK, GMIP, GNL3, GPM6A, GPN3, H3C11, H4C13, HARS1, HSPA9, IK, IMMP2L, IREB2, IRF3, ITGAL, ITIH4, KCNJ13, KLC1, LPAR2, LRRFIP2, MAN2A2, MARS2, MCHR1, MED8, MEI1, MINDY1, MTCH2, MTRFR, NAGA, NEK4, NFATC3, NT5C2, NUDT1, OGFOD2, PCCB, PHF5A, PLCB2, PLCL1, PPM1M, PSMA4, PSMB10, RERE, RILPL2, SBNO1, SDCCAG8, SELENOH, SERPING1, SETD6, SF3B1, SFR1, SFXN2, SH3PXD2A, SHMT1, SLC7A6, SMDT1, SMIM15, SMPD3, SNX19, SPCS1, SRA1, SREBF1, SREBF2, STAB1, STAT2, STAT6, SUFU, SYNGR1, TCF20, TEF, TIMM10, TMTC1, TMX2, TOM1L2, VPS29, VSIG2, WBP1L, WDR82, ZDHHC5, ZMAT2, ZNF592, ZSWIM6

Column: pmed.1001976.s015.xlsx-SCZ_expr_genes-Unnamed_1
Caption: Genes (n = 144) that were significantly differentially expressed between schizophrenia and unaffected controls in the hippocampus.(XLSX)  Click here for additional data file
Genes (123): A4GALT, ACSL5, ACVR1C, ACVRL1, ADAM33, ADAMTS9, ADCY4, ADORA2A, ADRA2C, ALOX15B, ALPL, AMACR, ANPEP, AP1G2, APOL1, B3GAT2, BATF2, BST2, C19orf81, CCL4, CD163, CHI3L1, CHI3L2, CHRNA2, CHRNA6, COL4A1, COL4A2, COXFA4L2, CXCL9, DEFB1, DOCK6, EDIL3, EDN1, EHD2, ENTREP2, FARP1, FBLIM1, FCN3, FEZF2, FGF17, FGR, FSTL3, FTCD, GABRQ, GBP2, GFOD1, GGT5, GJA4, GNB3, HBA1, HBA2, HBB, HELZ2, HEYL, HIGD1B, HP, HSD11B1L, HYAL2, IFI27, IFITM1, IFITM2, IFITM3, IGFBP4, IL32, IL4R, INSIG1, ITGA5, KANK3, KCNE4, KLK3, LCN10, LYG2, MALL, NHERF2, NID1, OLR1, OXTR, PALM, PDGFRB, PECAM1, PKN3, PLEKHG2, POU2F2, PPP1R17, PRB2, PSMB8, PTGS1, PTH1R, PVALB, RAB13, RBMS2, REXO1, RRAS, S100A8, S100A9, SAMD14, SEMA3C, SHC2, SHOC1, SHOX2, SLC17A6, SLC25A41, SLC52A3, SLC5A9, SLCO4A1, SMAD6, SPOCK3, SQLE, STAP2, TBKBP1, TBX2, TGM2, TINAGL1, TMEM204, TNFRSF25, TNFRSF6B, TNFSF14, WFDC8, WIZ, XAF1, ZGLP1, ZNF649, ZNF814

Column: pmed.1001976.s013.xlsx-CRP_genes-Unnamed_2; pmed.1001976.s013.xlsx-CRP_genes-Unnamed_3
Caption: power. The selected SNPs have been described elsewhere [30,55,56] and are further detailed in S2–**S4**  Biologically prioritized candidate gene set associated with CRP used as the input query to the gene set enrichment analysis.(XLSX)  Click here for additional data file
Genes (36): ADAR, APOC1, APOE, ASCL1, BAZ1B, BCL7B, BMP8A, C12orf42, CALHM6, CAMKK2, CRP, FAM162B, GCKR, GPRC6A, HEYL, HNF1A, HNF4A, IL1RN, IL38, IL6R, IRF1, LEPR, MACF1, MLXIPL, NLRP3, NRBP1, OASL, PABPC4, PTPN2, RFX6, RORA, SALL1, SLC20A1, SLC22A4, SNX17, TBL2

Column: pmed.1001976.s021.xlsx-SCZ_eQTL_108_loci_genes-Unnamed_1
Caption: List of genes at 108 genome-wide significant loci associated with schizophrenia (yellow), brain eQTL (red), and blood eQTL (blue).(XLSX)  Click here for additional data file
Genes (24): ABCB9, ACD, ACTR5, ADAMTSL3, AK2, AKT3, ALDOA, AMBRA1, ANKRD44, ANKRD63, ANP32E, APH1A, ARHGAP1, ARL3, ARL5B, ARL6IP4, AS3MT, ASPHD1, ATG13, ATP2A2, ATPAF2, ATXN7, COA8, HYKK

Column: pmed.1001976.s021.xlsx-SCZ_eQTL_108_loci_genes-Unnamed_3
Caption: List of genes at 108 genome-wide significant loci associated with schizophrenia (yellow), brain eQTL (red), and blood eQTL (blue).(XLSX)  Click here for additional data file
Genes (5): B3GAT1, BAG5, BCL11B, BOLL, BTBD18

Column: pmed.1001976.s021.xlsx-SCZ_eQTL_108_loci_genes-Unnamed_5
Caption: List of genes at 108 genome-wide significant loci associated with schizophrenia (yellow), brain eQTL (red), and blood eQTL (blue).(XLSX)  Click here for additional data file
Genes (58): BORCS7, C11orf87, C16orf86, C1orf54, C2orf69, C3orf49, CA14, CA8, CACNA1C, CACNA1I, CACNB2, CCDC32, CCDC39, CD14, CD46, CDC25C, CDK2AP1, CENPM, CENPT, CEP170, CHADL, CHRM4, CHRNA3, CHRNA5, CHRNB4, CIART, CILP2, CKAP5, CKB, CLCN3, CLP1, CLU, CNKSR2, CNNM2, CNOT1, CNTN4, COQ10B, CR1L, CREB3L1, CSMD1, CTNNA1, CTNND1, CTRL, CTSH, CTSK, CTSS, CUL3, CYP17A1, CYP26B1, CYP2D6, CYSTM1, FIMP1, HPF1, MTRFR, SELENOH, SMDT1, SMIM15, SNORC

Column: pmed.1001976.s021.xlsx-SCZ_eQTL_108_loci_genes-Unnamed_7
Caption: List of genes at 108 genome-wide significant loci associated with schizophrenia (yellow), brain eQTL (red), and blood eQTL (blue).(XLSX)  Click here for additional data file
Genes (15): DDX28, DESI1, DGKI, DGKZ, DNAJC19, DND1, DOC2A, DPEP2, DPEP3, DPP4, DPYD, DRD2, DRG2, DUS2, GSDME

Column: pmed.1001976.s021.xlsx-SCZ_eQTL_108_loci_genes-Unnamed_9
Caption: List of genes at 108 genome-wide significant loci associated with schizophrenia (yellow), brain eQTL (red), and blood eQTL (blue).(XLSX)  Click here for additional data file
Genes (14): EDC4, EFHD1, EGR1, EIF5, ELOVL7, ENKD1, ENSA, EP300, EPC2, EPHX2, ERCC4, ESAM, ESRP2, ETF1

Column: pmed.1001976.s021.xlsx-SCZ_eQTL_108_loci_genes-Unnamed_11
Caption: List of genes at 108 genome-wide significant loci associated with schizophrenia (yellow), brain eQTL (red), and blood eQTL (blue).(XLSX)  Click here for additional data file
Genes (12): BRINP2, F2, FAM216A, FAM53C, FANCL, FES, FURIN, FUT9, FXR1, MINDY1, PHETA2, TLCD3B

Column: pmed.1001976.s021.xlsx-SCZ_eQTL_108_loci_genes-Unnamed_13
Caption: List of genes at 108 genome-wide significant loci associated with schizophrenia (yellow), brain eQTL (red), and blood eQTL (blue).(XLSX)  Click here for additional data file
Genes (19): G3BP1, GALNT10, GATAD2A, GDPD3, GFOD2, GFRA3, GID4, GIGYF2, GLT8D1, GLYCTK, GMIP, GNL3, GOLGA6L4, GPM6A, GPN3, GRAMD1B, GRIA1, GRIN2A, GRM3

Column: pmed.1001976.s021.xlsx-SCZ_eQTL_108_loci_genes-Unnamed_15
Caption: List of genes at 108 genome-wide significant loci associated with schizophrenia (yellow), brain eQTL (red), and blood eQTL (blue).(XLSX)  Click here for additional data file
Genes (13): FUT1, H3C11, H4C13, HAPLN4, HARBI1, HARS1, HARS2, HCN1, HIRIP3, HLA-A, HSPA9, HSPD1, HSPE1

Column: pmed.1001976.s021.xlsx-SCZ_eQTL_108_loci_genes-Unnamed_17
Caption: List of genes at 108 genome-wide significant loci associated with schizophrenia (yellow), brain eQTL (red), and blood eQTL (blue).(XLSX)  Click here for additional data file
Genes (11): IGSF9B, IK, IMMP2L, INA, INO80E, IREB2, IRF3, ITGAL, ITIH1, ITIH3, ITIH4

Column: pmed.1001976.s021.xlsx-SCZ_eQTL_108_loci_genes-Unnamed_19
Caption: List of genes at 108 genome-wide significant loci associated with schizophrenia (yellow), brain eQTL (red), and blood eQTL (blue).(XLSX)  Click here for additional data file
Genes (7): KCNB1, KCNJ13, KCNV1, KCTD13, KDM3B, KDM4A, KLC1

Column: pmed.1001976.s021.xlsx-SCZ_eQTL_108_loci_genes-Unnamed_21
Caption: List of genes at 108 genome-wide significant loci associated with schizophrenia (yellow), brain eQTL (red), and blood eQTL (blue).(XLSX)  Click here for additional data file
Genes (9): DRC3, L3MBTL2, LCAT, LIG1, LPAR2, LRP1, LRRFIP2, LRRIQ3, LUZP2

Column: pmed.1001976.s021.xlsx-SCZ_eQTL_108_loci_genes-Unnamed_23
Caption: List of genes at 108 genome-wide significant loci associated with schizophrenia (yellow), brain eQTL (red), and blood eQTL (blue).(XLSX)  Click here for additional data file
Genes (22): KMT2E, MAD1L1, MAN2A1, MAN2A2, MAPK3, MARS2, MAU2, MCHR1, MDK, MED19, MED8, MEF2C, MEI1, MLH1, MMP16, MPHOSPH9, MSANTD2, MSL2, MTCH2, MUSTN1, MYO15A, MYO1A

Column: pmed.1001976.s021.xlsx-SCZ_eQTL_108_loci_genes-Unnamed_25
Caption: List of genes at 108 genome-wide significant loci associated with schizophrenia (yellow), brain eQTL (red), and blood eQTL (blue).(XLSX)  Click here for additional data file
Genes (24): COXFA4L2, NAB2, NAGA, NCAN, NCK1, NDUFA13, NDUFA2, NDUFA6, NEK1, NEK4, NFATC3, NGEF, NIP7, NISCH, NLGN4X, NOSIP, NRGN, NRN1L, NT5C2, NT5DC2, NUCB1, NUDT1, NUTF2, NXPH4

Column: pmed.1001976.s021.xlsx-SCZ_eQTL_108_loci_genes-Unnamed_29
Caption: List of genes at 108 genome-wide significant loci associated with schizophrenia (yellow), brain eQTL (red), and blood eQTL (blue).(XLSX)  Click here for additional data file
Genes (45): OCA2, PAK6, PARD6A, PBRM1, PBX4, PCCB, PCDHA1, PCDHA10, PCDHA2, PCDHA3, PCDHA4, PCDHA5, PCDHA6, PCDHA7, PCDHA8, PCDHA9, PCGF6, PDCD11, PHF5A, PITPNM2, PJA1, PLA2G15, PLCB2, PLCH2, PLCL1, PLEKHO1, PODXL, POGZ, PPM1M, PPP1R13B, PPP1R16B, PPP2R3A, PPP4C, PRKD1, PRMT7, PRR12, PRRG2, PSKH1, PSMA4, PSMB10, PSMD6, PTGIS, PTN, PTPRF, PUS7

Column: pmed.1001976.s021.xlsx-SCZ_eQTL_108_loci_genes-Unnamed_31
Caption: List of genes at 108 genome-wide significant loci associated with schizophrenia (yellow), brain eQTL (red), and blood eQTL (blue).(XLSX)  Click here for additional data file
Genes (12): R3HDM2, RAI1, RANBP10, RANGAP1, RCN3, REEP2, RERE, RFTN2, RGS6, RILPL2, RIMS1, RRAS

Column: pmed.1001976.s021.xlsx-SCZ_eQTL_108_loci_genes-Unnamed_33
Caption: List of genes at 108 genome-wide significant loci associated with schizophrenia (yellow), brain eQTL (red), and blood eQTL (blue).(XLSX)  Click here for additional data file
Genes (47): KMT5A, SATB2, SBNO1, SCAF1, SDCCAG8, SELENOW, SERPING1, SETD6, SEZ6L2, SF3B1, SFR1, SFXN2, SGSM2, SH3PXD2A, SHISA8, SHMT1, SHMT2, SLC12A4, SLC27A3, SLC32A1, SLC35G2, SLC38A7, SLC39A8, SLC45A1, SLC4A10, SLC7A6, SLC7A6OS, SMDT1, SMG6, SMPD3, SNAP91, SNX19, SPCS1, SRA1, SREBF1, SREBF2, SRPK2, SRR, STAB1, STAC3, STAG1, STAT2, STAT6, SUFU, SUGP1, SYNGR1, UQCC5

Column: pmed.1001976.s021.xlsx-SCZ_eQTL_108_loci_genes-Unnamed_35
Caption: List of genes at 108 genome-wide significant loci associated with schizophrenia (yellow), brain eQTL (red), and blood eQTL (blue).(XLSX)  Click here for additional data file
Genes (33): NEMP1, SLC35G2, STIMATE, TAC3, TAF5, TAOK2, TBC1D5, TBX6, TBXT, TCF20, TCF4, TEF, THAP11, THOC7, TIMM10, TINAGL1, TLE1, TLE3, TM6SF2, TMCO6, TMEM219, TMTC1, TMX2, TNFRSF13C, TOM1L2, TRANK1, TRIM8, TRMT61A, TSNARE1, TSNAXIP1, TSR1, TSSK6, TYW5

Column: pmed.1001976.s021.xlsx-SCZ_eQTL_108_loci_genes-Unnamed_47
Caption: List of genes at 108 genome-wide significant loci associated with schizophrenia (yellow), brain eQTL (red), and blood eQTL (blue).(XLSX)  Click here for additional data file
Genes (9): ZDHHC5, ZFYVE21, ZMAT2, ZNF408, ZNF536, ZNF592, ZNF804A, ZSCAN2, ZSWIM6

Column: pmed.1001976.s002.xlsx-ST4-Unnamed_7; pmed.1001976.s011.xlsx-ST2-Unnamed_7
Caption: with the summary association statistics extracted from the GWAS consortium data for each outcome (**S1 Data**)  Individual association summary statistics of CRP lead SNPs and/or proxies with traits and diseases.(XLSX)  Click here for additional data file
Genes (18): APOC1, ASCL1, BCL7B, CRP, GCKR, GPRC6A, HNF1A, HNF4A, IL38, IL6R, IRF1, LEPR, NLRP3, PABPC4, PPP1R3B, PTPN2, RORA, SALL1

Column: pmed.1001976.s017.xlsx-CRP_SCZ_expr_gene_list-Unnamed_1
Caption: Biologically prioritized candidate gene set of CRP from Vaez et al. [81] (from S5 Table, “CRP genes,” in blue) and differentially expressed genes in schizophrenia cases versus controls from Hwang et al. [110] (from S7 Table, “SCZ expr genes,” in red) used as the input query to the pathway analysis.(XLSX)  Click here for additional data file
Genes (19): A4GALT, ACSL5, ACVR1C, ACVRL1, ADAM33, ADAMTS9, ADAR, ADCY4, ADORA2A, ADRA2C, ALOX15B, ALPL, AMACR, ANPEP, AP1G2, APOC1, APOE, APOL1, ASCL1

Column: pmed.1001976.s017.xlsx-CRP_SCZ_expr_gene_list-Unnamed_3
Genes (6): B3GAT2, BATF2, BAZ1B, BCL7B, BMP8A, BST2

Column: pmed.1001976.s017.xlsx-CRP_SCZ_expr_gene_list-Unnamed_5
Genes (15): C12orf42, C19orf81, CAMKK2, CCL4, CD163, CHI3L1, CHI3L2, CHRNA2, CHRNA6, COL4A1, COL4A2, CRP, CXCL9, SHOC1, SLC52A3

Column: pmed.1001976.s017.xlsx-CRP_SCZ_expr_gene_list-Unnamed_11
Genes (11): CALHM6, ENTREP2, FAM162B, FARP1, FBLIM1, FCN3, FEZF2, FGF17, FGR, FSTL3, FTCD

Column: pmed.1001976.s017.xlsx-CRP_SCZ_expr_gene_list-Unnamed_13
Genes (8): GABRQ, GBP2, GCKR, GFOD1, GGT5, GJA4, GNB3, GPRC6A

Column: pmed.1001976.s017.xlsx-CRP_SCZ_expr_gene_list-Unnamed_15
Genes (11): FUT1, HBA1, HBA2, HBB, HEYL, HIGD1B, HNF1A, HNF4A, HP, HSD11B1L, HYAL2

Column: pmed.1001976.s017.xlsx-CRP_SCZ_expr_gene_list-Unnamed_17
Genes (13): IFI27, IFITM1, IFITM2, IFITM3, IGFBP4, IL1RN, IL32, IL38, IL4R, IL6R, INSIG1, IRF1, ITGA5

Column: pmed.1001976.s017.xlsx-CRP_SCZ_expr_gene_list-Unnamed_29
Genes (16): HELZ2, OCA2, PABPC4, PALM, PDGFRB, PECAM1, PKN3, PLEKHG2, POU2F2, PPP1R17, PRB2, PSMB8, PTGS1, PTH1R, PTPN2, PVALB

Column: pmed.1001976.s017.xlsx-CRP_SCZ_expr_gene_list-Unnamed_31
Genes (6): RAB13, RBMS2, REXO1, RFX6, RORA, RRAS

Column: pmed.1001976.s017.xlsx-CRP_SCZ_expr_gene_list-Unnamed_33
Genes (19): NHERF2, S100A8, S100A9, SALL1, SAMD14, SEMA3C, SHC2, SHOX2, SLC17A6, SLC20A1, SLC22A4, SLC25A41, SLC5A9, SLCO4A1, SMAD6, SNX17, SPOCK3, SQLE, STAP2

Column: pmed.1001976.s017.xlsx-CRP_SCZ_expr_gene_list-Unnamed_35
Genes (10): TBKBP1, TBL2, TBX2, TBXT, TGM2, TINAGL1, TMEM204, TNFRSF25, TNFRSF6B, TNFSF14

Column: pmed.1001976.s017.xlsx-CRP_SCZ_expr_gene_list-Unnamed_37
Genes (6): WFDC8, WIZ, XAF1, ZGLP1, ZNF649, ZNF814
